Paper: PMC3466557 (part 7 of 7)
Gene lists read by software from the paper's tables and supplementary files (Rummagene). Names were converted to human gene symbols, whatever the organism studied; row order is not kept.

Column: cc-11-3472-s03.xls-C2-CER-specific_24h-Symbol
Genes (2273): A1CF, AADAC, ABCA3, ABCB7, ABCC4, ABCD3, ABCE1, ABCF2, ABCF3, ABHD11, ABHD16B, ABHD3, ABHD6, ABI1, ACAA1, ACAD9, ACAP3, ACAT1, ACBD3, ACBD5, ACLY, ACP1, ACSL3, ACTN4, ACTR3B, ACVR1, ACY1, ACYP1, ADAM17, ADAMTS9, ADD1, ADD3, ADGRG6, ADH5, ADPRM, ADSL, AFF3, AFF4, AFTPH, AGL, AGMAT, AGO2, AGPAT1, AGPAT5, AGR2, AGRN, AGTPBP1, AHCY, AHCYL1, AHSA1, AIFM1, AK2, AKAP12, AKAP13, AKAP9, AKR1A1, AKR1B1, ALDH1L2, ALDH2, ALDH4A1, ALDH5A1, ALDH9A1, ALDOA, ALG1, ALG2, ALG8, AMD1, AMN, AMOTL2, ANAPC1, ANAPC11, ANAPC15, ANGEL2, ANKFY1, ANKHD1, ANKIB1, ANKRD16, ANKRD37, ANKRD53, ANKRD54, ANKRD9, ANP32E, ANTXR2, ANXA10, ANXA11, ANXA13, AP2B1, AP2S1, AP3D1, AP3M2, APBB2, APC2, APEH, API5, APIP, APMAP, APOL4, APRT, AQP11, AR, AREG, AREL1, ARF5, ARFGAP3, ARFGEF1, ARHGDIA, ARHGEF39, ARHGEF4, ARHGEF5, ARID5A, ARID5B, ARL14EP, ARL16, ARL2BP, ARL3, ARL6IP4, ARL6IP6, ARL8A, ARMC7, ARMC9, ARMCX3, ARMCX6, ARNT2, ARPC1A, ASAP2, ASB1, ASB3, ASB9, ASF1A, ASH2L, ASIC1, ASPM, ASRGL1, ASXL2, ATF2, ATF3, ATF4, ATG13, ATG4B, ATP11A, ATP11C, ATP13A3, ATP13A5, ATP1A3, ATP1B3, ATP2B1, ATP2B4, ATP5F1A, ATP5F1B, ATP5F1D, ATP5F1E, ATP5IF1, ATP5ME, ATP5MF, ATP5MG, ATP5MK, ATP5PB, ATP5PD, ATP5PF, ATP5PO, ATP8B2, ATRN, ATXN2, ATXN2L, ATXN3L, AURKAIP1, AZI2, B3GNT3, B3GNT5, B4GALNT4, B4GALT2, B4GALT3, BABAM1, BACH1, BAD, BAG2, BAG6, BANF1, BAX, BBS12, BCAM, BCAP31, BCAR1, BCAT1, BCCIP, BCL2L12, BCL2L2, BCL6, BCLAF1, BCR, BDH2, BDKRB1, BDNF, BEND3, BEND7, BET1, BET1L, BEX1, BEX3, BEX4, BID, BIN1, BIRC5, BLM, BLOC1S1, BLOC1S4, BLZF1, BMERB1, BMI1, BMS1, BNIP3L, BOLA2, BORCS6, BPIFB2, BRAF, BRD9, BRI3BP, BRK1, BTC, BTG1, BUB1, BUB1B, BUB3, BUD23, BZW1, C10orf90, C11orf68, C15orf40, C17orf67, C19orf33, C19orf53, C1QBP, C21orf58, C2CD2L, C3, C3orf18, C3orf52, C5, C5orf15, C5orf24, C6orf62, C9orf40, CA12, CA9, CABP7, CACNA1E, CALCOCO2, CAMK2N2, CAMKK1, CAMLG, CAND1, CANX, CAPN13, CAPRIN2, CARD10, CARNMT1, CASP2, CASP7, CAST, CBFA2T2, CBL, CBLB, CBR1, CBR3, CBS, CBX1, CBX3, CBX4, CBX5, CCAR2, CCDC112, CCDC174, CCDC186, CCDC28A, CCDC50, CCDC6, CCDC66, CCDC80, CCDC82, CCDC91, CCDC93, CCN2, CCN5, CCND1, CCNDBP1, CCNE1, CCNG2, CCNL1, CCNL2, CCNQ, CCPG1, CCSAP, CCSER2, CCT2, CCT3, CCT4, CCT5, CCT6A, CCT7, CCT8, CD109, CD164, CD2BP2, CD300A, CD46, CD55, CD59, CD63, CD68, CD86, CD9, CDA, CDC123, CDC25A, CDC25C, CDC34, CDC42SE1, CDC7, CDCA2, CDCA7, CDH11, CDK16, CDK2AP2, CDK4, CDK5, CDK7, CDKN3, CDR2, CDV3, CDYL, CEBPA, CEBPB, CENPK, CENPM, CENPN, CENPO, CENPU, CENPV, CEP120, CEP295, CEP55, CEP57, CEP95, CFH, CFHR3, CFI, CGB1, CGRRF1, CHAC2, CHCHD1, CHCHD2, CHCHD7, CHD8, CHEK2, CHGB, CHIC2, CHID1, CHML, CHMP1A, CHMP2A, CHMP4B, CHMP5, CHST5, CIAPIN1, CIDEC, CIRBP, CISD2, CISH, CKAP2, CKAP4, CKLF, CLASRP, CLCN3, CLDN1, CLDN11, CLDN12, CLDN3, CLGN, CLIC4, CLIP4, CLK1, CLK3, CLK4, CLPX, CLSTN1, CMIP, CNN3, CNNM4, CNOT2, CNPY2, CNTN1, CNTNAP2, COA1, COBL, COG4, COG5, COL11A2, COL5A2, COMMD4, COMMD5, COMT, COPA, COPE, COPS2, COPZ1, COQ10B, COQ3, COQ6, CORO1C, COTL1, COX15, COX18, COX20, COX4I1, COX5A, COX5B, COX6B1, COX6C, COX7A2, COX7B, CP, CPEB1, CPNE3, CPSF2, CPT1A, CREB3L4, CREB5, CREBBP, CREG1, CRELD1, CREM, CRISPLD2, CRYZ, CSGALNACT2, CSNK1A1, CSNK1D, CSNK2A2, CSNK2B, CSRNP2, CSTF1, CTAGE4, CTC1, CTPS1, CTSC, CTTN, CUL2, CUL4B, CUTA, CXCL3, CXCL5, CYB5B, CYCS, CYP4F11, CYRIA, CYSTM1, DAAM1, DACT2, DAPK1, DAPK2, DARS2, DBI, DCAF10, DCAF11, DCAF4, DCAF4L2, DCAF6, DCAF8, DCAKD, DCBLD1, DCP1A, DCTD, DCTN3, DCTN6, DCUN1D4, DDB1, DDHD2, DDX10, DDX24, DDX5, DDX51, DECR1, DEDD, DEFB1, DENND5A, DERA, DERL1, DERL2, DET1, DGCR2, DGKD, DHCR24, DHCR7, DHDH, DHFR, DHFR2, DHODH, DHRS1, DHX29, DHX37, DHX9, DIDO1, DIRAS1, DISP1, DLAT, DLC1, DLG1, DLGAP4, DNAJC10, DNAJC11, DNAJC12, DNAJC17, DNAJC5, DNM2, DNMT1, DOCK6, DOK4, DOLK, DONSON, DORIP1, DPCD, DPM3, DRAM2, DRC8, DRD2, DRG2, DSN1, DSTN, DTD2, DTX3, DUS1L, DUSP3, DUSP4, DUSP8, DVL1, DYNC1I2, DYNLRB1, DYNLT3, DYRK2, DYRK4, DYSF, DZIP1, DZIP3, EARS2, EBAG9, EBNA1BP2, EBP, EBPL, ECD, ECH1, ECHDC1, ECHS1, EDEM1, EDEM3, EDN3, EDRF1, EEF1A1, EEF1E1, EFCAB14, EGLN1, EGLN3, EHBP1, EHD4, EID1, EID2, EIF1, EIF1AX, EIF1B, EIF2A, EIF3A, EIF3D, EIF3K, EIF4A1, EIF4A2, EIF4B, EIF4EBP3, EIF4G2, EIF4H, EIF5A, ELAVL1, ELF3, ELF4, ELL2, ELOB, ELOC, ELOF1, ELOVL7, ELP2, ELP3, ELP6, EMILIN3, EMP3, ENC1, ENTREP1, ENY2, EPB41L1, EPC1, EPHX1, EPHX2, EPOR, ERCC3, EREG, ERG, ERGIC1, ERGIC2, ERH, ERICH5, ERLEC1, ERO1B, ESCO1, ESCO2, ESPL1, ETFA, ETFB, ETFDH, ETS2, EVA1A, EVA1B, EWSR1, EXOC1, EXOC7, EXOSC2, EXOSC3, EXOSC6, EXOSC7, F2, FAABTP, FADS1, FAM107B, FAM111A, FAM131A, FAM20B, FAM216A, FAM217B, FAM241A, FAM3C, FAM76B, FAM81A, FANCD2, FANCI, FANCM, FAR1, FARSB, FASTKD1, FASTKD4, FBL, FBRS, FBXL4, FBXO16, FBXO25, FBXO32, FBXO34, FBXO42, FBXO5, FBXO7, FBXO8, FBXO9, FCHO1, FCSK, FDPS, FEN1, FERRY3, FGFR1OP2, FGL1, FH, FHIP1B, FHIP2A, FHOD1, FIBP, FIP1L1, FIRRM, FIS1, FKBP10, FKBP1A, FKBP1C, FKBP3, FKBP7, FKBP9, FLCN, FLII, FMC1, FN1, FNDC3A, FOXC1, FOXD1, FOXE1, FOXJ3, FOXK2, FOXM1, FOXO1, FRMD4A, FST, FTH1, FTHL17, FTMT, FUNDC2, FXYD2, FXYD5, FYB1, FZD5, G3BP1, G6PD, GAB2, GABARAPL1, GALE, GALM, GALNT1, GALNT11, GALNT18, GANAB, GAR1, GAREM1, GARRE1, GAS2L1, GATA6, GATAD1, GATB, GATD1, GCC2, GCDH, GCSH, GET1, GFM1, GFPT2, GGCT, GGCX, GGPS1, GGTLC1, GH2, GIGYF1, GIGYF2, GIPR, GIT2, GJA1, GK, GKAP1, GLA, GLO1, GLP2R, GLRX, GLUD1, GMEB1, GMNN, GMPPA, GMPPB, GNA13, GNAI3, GNB1, GNB5, GNG5, GNPAT, GNPNAT1, GOLGA2, GOLGA4, GOLGA5, GOLGA6B, GOLGA8A, GOLGA8F, GOLGB1, GOLPH3, GOLPH3L, GOLT1A, GON7, GOPC, GOT2, GPC1, GPI, GPR137B, GPR78, GPRC5C, GPS1, GPSM2, GPT, GRAMD1C, GRB10, GRPEL1, GSK3A, GSTA4, GSTO1, GSTP1, GTF2F1, GTF2F2, GTF2I, GTF3C5, GTPBP2, GTPBP4, GTSE1, GULP1, H1-2, H2AC18, H2AZ2, H3-3A, H3-3B, H3C1, H3C11, H3C14, H3C2, H3C3, H3C6, H3C7, H3C8, H4C14, H4C6, H4C8, H4C9, HACD3, HAPSTR1, HAUS1, HAUS6, HAUS8, HAVCR2, HBP1, HDAC2, HDAC5, HDLBP, HEBP1, HEBP2, HECA, HELLS, HENMT1, HERC4, HES4, HEXB, HEXIM1, HEXIM2, HGS, HHIPL2, HIBCH, HIF1A, HIGD1A, HINFP, HIVEP2, HKDC1, HLF, HLTF, HMBOX1, HMGA1, HMGN1, HMGN3, HMGN4, HMGN5, HNRNPA3, HNRNPD, HNRNPH2, HNRNPK, HNRNPL, HNRNPM, HNRNPU, HOMER3, HOXB5, HPDL, HPF1, HPGD, HPS1, HRK, HS1BP3, HSBP1, HSD17B12, HSDL2, HSPA13, HSPA14, HSPA4, HSPBAP1, HSPBP1, HSPD1, HSPE1, HTATIP2, HYLS1, IBTK, ICA1, ICAM3, ICE2, ICMT, IDH1, IDH3B, IDI2, IER3IP1, IFI16, IFT43, IFT81, IGBP1, IGFBP1, IGFBP6, IGFBP7, IGSF3, IL13RA1, IL17RC, IL18, IL1R2, IL22RA1, IL6R, ILF2, ILF3, INCENP, ING3, INHBA, INO80E, INTS10, INTS6, INTS8, INTS9, IQGAP1, IRF2, IRS2, IRX3, IRX5, ISG20, ISOC2, ITGAE, ITM2C, ITPRIP, JKAMP, JMJD1C, JOSD1, JOSD2, JPT1, KANSL1, KATNA1, KBTBD11, KCMF1, KCNG1, KCNK1, KCNS3, KCTD6, KDELR3, KDM3A, KDSR, KHK, KHNYN, KIAA0319, KIDINS220, KIF11, KIF13B, KIF15, KIF16B, KIF20B, KIF9, KIFAP3, KIZ, KLC1, KLF11, KLF2, KLF4, KLF9, KLHL24, KLHL9, KMT2A, KPNA4, KRABD4, KRCC1, KRT10, KRT18, KRT8, KRT81, KRTAP8-1, KYAT3, KYNU, L3HYPDH, L3MBTL2, LACTB2, LAMP2, LANCL1, LAPTM4B, LARGE1, LARP1B, LARP6, LARS2, LCE1A, LCE3B, LCLAT1, LCMT2, LDAH, LDHA, LDHB, LDHC, LEPROTL1, LETMD1, LFNG, LGALS2, LGALS8, LIMS1, LIN37, LMAN2L, LNX2, LONRF1, LPIN1, LPIN2, LPXN, LRFN1, LRP8, LRRC2, LRRC41, LRRC42, LRRC47, LRRC59, LRRC8D, LRRFIP2, LSG1, LSM1, LSM10, LSM3, LSM4, LSM5, LTBP4, LUC7L3, LURAP1L, LYN, LYPLAL1, LYRM2, LYRM7, LZTFL1, MACROH2A1, MAFF, MAGEA1, MAGEA12, MAGED2, MAN2A1, MAN2B1, MANEAL, MAP2K6, MAP3K10, MAP3K20, MAP7, MAPK14, MAPK6, MARCKSL1, MARF1, MBD3, MBD6, MBOAT7, MCFD2, MCM10, MCUR1, MDH2, MDM4, MEA1, MECP2, MED29, MED30, MED4, MED9, MESD, METTL21A, METTL22, METTL25B, METTL27, METTL3, MEX3C, MFRP, MFSD12, MGST3, MIA3, MIB1, MICALL2, MICOS10, MID1, MIF, MINDY2, MINDY3, MIPEP, MIS18BP1, MIX23, MKRN1, MLLT10, MLLT11, MLLT3, MLYCD, MMP1, MMP10, MMRN2, MNT, MOB4, MOCOS, MOCS2, MORC2, MORC3, MPC2, MPDU1, MPHOSPH6, MPI, MPP3, MPRIP, MPZL1, MREG, MRFAP1, MRM2, MRM3, MRPL1, MRPL11, MRPL13, MRPL17, MRPL20, MRPL22, MRPL24, MRPL3, MRPL4, MRPL40, MRPL42, MRPL46, MRPL50, MRPL51, MRPL52, MRPL55, MRPS14, MRPS15, MRPS17, MRPS18A, MRPS18C, MRPS21, MRPS27, MRPS31, MRPS35, MSANTD3, MSN, MT-CO1, MT-ND1, MT-ND2, MT-ND3, MT-ND4, MT-ND6, MTA2, MTCH1, MTCL1, MTERF2, MTFMT, MTFR2, MTMR1, MTMR3, MTPN, MTX1, MTX2, MUC3B, MVD, MXD1, MXI1, MYCBP, MYEF2, MYLIP, MYNN, MYO15B, MYO19, MYO6, MYRF, N4BP2, NAA10, NAB1, NAE1, NAGK, NAMPT, NANS, NAPEPLD, NARS2, NASP, NAT1, NAXE, NCAPD2, NCAPG2, NCBP1, NCEH1, NCK1, NCKAP5L, NCOA7, NCOR1, NDP, NDRG4, NDST2, NDUFA1, NDUFA10, NDUFA11, NDUFA9, NDUFAB1, NDUFAF3, NDUFAF5, NDUFB1, NDUFB2, NDUFB3, NDUFB4, NDUFB6, NDUFB7, NDUFB8, NDUFB9, NDUFC1, NDUFS2, NDUFS3, NDUFS6, NDUFS7, NDUFS8, NDUFV1, NEDD4L, NEDD8, NEFM, NEIL3, NEK2, NELFA, NELFCD, NF2, NFE2L1, NFIL3, NFU1, NGLY1, NHERF1, NHP2, NIBAN1, NICN1, NIPSNAP1, NIPSNAP2, NIPSNAP3A, NIT1, NKG7, NLRP2, NMD3, NME1, NME4, NMT1, NMT2, NOA1, NOL11, NOL12, NOL4L, NOL6, NOLC1, NPAS2, NPM3, NPR3, NPRL3, NPTX1, NR1D1, NR1D2, NR2C2AP, NR4A3, NRAS, NRBF2, NRBP1, NREP, NSD1, NSD2, NSD3, NSF, NT5C3A, NT5DC2, NTHL1, NTMT1, NTN4, NTRK3, NTS, NUAK2, NUCB2, NUCLEOLIN, NUDC, NUDT16L1, NUDT6, NUP107, NUP153, NUP37, NUP98, NUS1, NUSAP1, NXF1, NXPE3, NXT2, OAZ2, OCLN, OGA, OGG1, OGT, OIP5, OPA1, OR5H1, ORC6, OSBP, OSBPL10, OSBPL6, OSTC, OSTM1, OTOF, OTUD1, P2RX4, P4HA3, PABIR1, PABIR2, PABPC1L, PACSIN1, PACSIN2, PAFAH1B1, PAFAH1B3, PAGR1, PAK1, PAK2, PAN3, PANK2, PAPOLA, PAPSS2, PAQR3, PAQR4, PAQR9, PARK7, PARP1, PARP6, PARPBP, PAX6, PAXX, PBLD, PCBD1, PCDH9, PCGF1, PCGF3, PCGF5, PCMT1, PCNX1, PCNX2, PCYOX1, PDAP1, PDCD6, PDCL3, PDE4DIP, PDGFRL, PDHB, PDHX, PDIA3, PDIA5, PDK3, PDLIM5, PDPK1, PDS5B, PDSS1, PDXK, PDZD8, PDZK1, PEBP1, PEG10, PER1, PFDN6, PFKM, PFN2, PGAM1, PGM2L1, PGRMC2, PHB1, PHF1, PHF10, PHF21A, PHF3, PHOSPHO2, PHTF2, PIERCE2, PIEZO1, PIGA, PIGC, PIGX, PIK3CD, PIK3R5, PIM3, PIN1, PINK1, PITPNB, PITX1, PIWIL4, PJA1, PJA2, PKIB, PKM, PKMYT1, PKP4, PLA2G4B, PLAUR, PLCB2, PLD1, PLEKHA3, PLEKHA6, PLEKHG3, PLEKHG5, PLEKHM1, PLIN3, PLPBP, PLPP5, PLPP6, PLXND1, PMF1, PMM1, PMP22, PMPCA, PMS2, PNISR, PNKD, PNMA3, PNPT1, PNRC1, POLA2, POLD3, POLR1A, POLR1F, POLR1G, POLR2C, POLR2E, POLR2J, POLR2L, POLR3C, POLR3D, POLR3E, POLR3H, POLR3K, PON3, POTEM, PPDPF, PPFIBP2, PPHLN1, PPIA, PPIAL4A, PPIB, PPIL1, PPIL2, PPM1A, PPM1F, PPP1CB, PPP1R18, PPP1R3F, PPP1R7, PPP2R1B, PPP2R2A, PPP2R5B, PPP2R5D, PPP3CC, PPP3R1, PPP4R2, PPP6R1, PPT1, PPT2, PRADC1, PRAME, PRDM4, PRDX1, PRDX3, PRDX4, PREB, PRELID3A, PRICKLE2, PRIM1, PRIM2, PRKAG2, PRKCI, PRKRIP1, PRKX, PRMT1, PRMT2, PRODH2, PRORP, PROS1, PRPF31, PRPF38A, PRPF6, PRPF8, PRPH, PRPS1, PRPS1L1, PRR13, PRR15L, PRRC1, PRRX1, PRSS2, PRSS23, PRTFDC1, PRX, PSAT1, PSEN1, PSEN2, PSKH1, PSMA3, PSMA4, PSMA5, PSMA6, PSMA7, PSMB1, PSMB2, PSMB3, PSMB4, PSMB5, PSMB6, PSMB9, PSMC1, PSMC2, PSMC3, PSMC3IP, PSMC4, PSMC5, PSMD11, PSMD12, PSMD14, PSMD2, PSMD4, PSMD6, PSME3, PSMG3, PSPC1, PSPH, PTBP1, PTDSS1, PTDSS2, PTGR3, PTGS2, PTHLH, PTOV1, PTP4A1, PTP4A2, PTPA, PTPN11, PTPN14, PTPN18, PTPN2, PTPN21, PTPN23, PTPN3, PTPRH, PTTG1IP, PTTG2, PUDP, PUM2, PUM3, PVR, PXMP4, PYCR2, PYCR3, QPCT, QPRT, QTRT2, RAB11A, RAB11FIP5, RAB18, RAB1A, RAB32, RAB39B, RAB3GAP1, RAB3IL1, RAB43, RAB4A, RAB5A, RAB5IF, RAB6A, RAB6B, RABAC1, RABEP1, RABGEF1, RABGGTB, RAD51AP1, RAD54B, RALGAPA1, RALY, RAN, RANBP2, RANBP3, RAP1GAP, RAP2C, RAPGEF2, RAPH1, RARB, RARS1, RASEF, RASSF2, RASSF3, RB1CC1, RBBP4, RBBP6, RBCK1, RBKS, RBM10, RBM12, RBM12B, RBM15B, RBM17, RBM22, RBM25, RBM8A, RBX1, RCAN3, RCN1, REEP3, REEP4, RELA, RER1, RETREG2, RFFL, RFLNB, RFT1, RFWD3, RFXANK, RGPD5, RGS10, RGS17, RGS20, RHOA, RHOB, RHOBTB1, RHOBTB2, RHOF, RHOQ, RHOT2, RHOV, RICTOR, RIDA, RIMS3, RIPK1, RIPK2, RIPK4, RITA1, RMC1, RMDN3, RNASE4, RNASEH1, RNASEH2B, RNASEH2C, RNASET2, RNF11, RNF113B, RNF114, RNF115, RNF130, RNF14, RNF150, RNF157, RNF19B, ROBO3, ROM1, RP9, RPA2, RPA3, RPA4, RPAIN, RPE, RPL10, RPL12, RPL13, RPL18A, RPL28, RPL3, RPL3L, RPL5, RPL7, RPL7L1, RPL9, RPLP0, RPS2, RPS26, RPS27, RPS6KA3, RPS6KA5, RPS6KC1, RPS9, RPSA, RRAGA, RRAS, RRAS2, RRBP1, RRM2, RRP15, RRP1B, RRP7A, RRP9, RSF1, RSL1D1, RSPH3, RSRP1, RTEL1, RTF1, RTF2, RTN2, RTN3, RTN4R, RTN4RL1, RUSF1, RUVBL1, RWDD2A, RWDD4, S100A10, S100A11, S100A4, SACK1D, SACS, SAMD10, SAMD4A, SAP130, SAP30BP, SARS2, SART3, SAV1, SBNO1, SC5D, SCAMP3, SCAMP5, SCARB1, SCD, SCFD1, SCFD2, SCG5, SCLY, SCO1, SCP2, SCRN2, SCYL2, SDCBP, SDCCAG8, SDF2, SDF4, SDHAF3, SDHB, SDHC, SDHD, SDK2, SEC11C, SEC14L1, SEC23B, SEC24B, SEC24D, SEC63, SEH1L, SEL1L, SELENOS, SERBP1, SERINC1, SERINC3, SERPINB6, SERPINB8, SESTD1, SETDB1, SEZ6L2, SF3A1, SFN, SFR1, SFRP1, SFT2D1, SFXN4, SGK1, SGK3, SGO2, SGSM3, SGTA, SGTB, SH3BGRL, SH3BGRL3, SH3BP5, SH3PXD2A, SHC2, SHCBP1, SHMT1, SHPK, SIGLEC15, SIPA1L2, SIRT1, SIRT7, SKA1, SKA2, SKP1, SLC10A1, SLC12A2, SLC17A3, SLC19A1, SLC20A1, SLC22A5, SLC22A7, SLC25A10, SLC25A12, SLC25A14, SLC25A17, SLC25A20, SLC25A29, SLC25A3, SLC25A36, SLC25A4, SLC27A1, SLC27A2, SLC2A8, SLC30A5, SLC31A2, SLC33A1, SLC35B2, SLC35F6, SLC36A4, SLC38A2, SLC38A6, SLC39A1, SLC39A13, SLC39A8, SLC40A1, SLC41A2, SLC45A4, SLC4A3, SLC4A4, SLC67A1, SLC7A7, SLC9D1, SLCO4A1, SLF1, SLIRP, SLK, SLTM, SLU7, SLURP1, SMAD4, SMAD7, SMARCA4, SMARCAD1, SMARCAL1, SMARCD2, SMC1A, SMC2, SMC5, SMG1, SMG6, SMIM11, SMIM14, SMIM29, SMOC1, SMOX, SMPD3, SMPDL3A, SMS, SMUG1, SNAP29, SNAPC2, SNF8, SNN, SNRNP40, SNRNP70, SNRPB, SNRPC, SNRPD2, SNRPE, SNRPF, SNRPG, SNU13, SNUPN, SNURF, SNX7, SNX9, SOAT1, SOCS2, SORD, SOX17, SOX18, SP100, SPAG7, SPCS1, SPCS2, SPCS3, SPDL1, SPEG, SPG7, SPIDR, SPIN2A, SPIRE1, SPPL3, SPTBN1, SPTLC2, SQOR, SRCAP, SREK1IP1, SRP68, SRP72, SRP9, SRPK2, SRPRA, SRRM1, SRSF1, SRSF10, SRSF3, SRSF5, SRSF6, SRSF7, SSB, SSBP1, SSR2, SSR3, SSU72, ST3GAL5, STAG2, STAM2, STARD13, STARD3NL, STAT4, STAU1, STIP1, STK38L, STN1, STOML2, STRAP, STRN3, STT3A, STUB1, STX10, STX1A, STX3, SUB1, SUCLG1, SULT1A1, SULT1A2, SULT1A3, SUMO1, SUMO3, SUPT16H, SUSD2, SUV39H2, SUZ12, SVIL, SWSAP1, SYF2, SYNC, SYNCRIP, SYNDIG1, SYNE1, SYT6, SYTL2, SZRD1, TACC3, TAF1A, TAF1C, TAF1D, TAF2, TAFA5, TALDO1, TAMALIN, TANK, TAOK3, TARBP2, TARDBP, TASOR2, TATDN2, TAX1BP3, TBC1D12, TBC1D23, TBC1D3, TBC1D31, TBL1XR1, TBP, TBXAS1, TCF25, TCOF1, TCP1, TDP2, TECR, TEF, TEFM, TERF1, TERF2IP, TEX261, TF, TFG, TGDS, TGM2, TGOLN2, THAP8, THBS1, THEM4, THEM5, THOC3, THOC7, THRA, THYN1, TIAL1, TICRR, TIMM13, TIMM23, TIMM8B, TIMMDC1, TIPIN, TIPRL, TJP1, TLCD3A, TLCD5, TLE1, TM4SF18, TM4SF20, TM4SF4, TMA7, TMBIM6, TMCC1, TMED2, TMED5, TMED7, TMEFF2, TMEM106B, TMEM106C, TMEM123, TMEM138, TMEM140, TMEM147, TMEM14A, TMEM14B, TMEM158, TMEM160, TMEM164, TMEM165, TMEM167B, TMEM184B, TMEM186, TMEM187, TMEM205, TMEM258, TMEM38B, TMEM39A, TMEM45A, TMEM65, TMEM70, TMEM80, TMEM86B, TMEM87B, TMEM97, TMEM98, TMPO, TMPRSS3, TMX1, TMX2, TNK2, TNKS, TNR, TNRC6C, TNS4, TOB2, TOM1L1, TOMM20, TOMM40L, TOP1MT, TOPBP1, TP53BP1, TP53BP2, TPGS2, TPI1, TPM1, TPM3, TRA2A, TRAF2, TRAIP, TRAP1, TRAPPC12, TRAPPC4, TRAPPC6B, TRAPPC8, TRERF1, TRIB1, TRIB3, TRIM11, TRIM25, TRIM36, TRIM4, TRIM59, TRIM6, TRIP4, TRIR, TRIT1, TRMT6, TRMT61A, TRMU, TRPM6, TSEN15, TSEN2, TSG101, TSLIG2, TSNAX, TSPAN14, TSPAN4, TSPAN5, TSPYL2, TSR1, TSR3, TTC13, TTC17, TTC19, TTC21A, TTC23, TTC28, TTL, TTLL3, TUB, TUBA1B, TUBA1C, TUBA4A, TUBB2B, TUBB3, TUBB8, TUBGCP3, TUBGCP5, TUFM, TXN, TXN2, TXNDC11, TXNDC15, TXNL4A, U2AF1, U2AF1L4, UAP1, UAP1L1, UBAC1, UBALD2, UBAP1, UBE2D3, UBE2E3, UBE2J1, UBE2L3, UBE2N, UBE2S, UBE2V1, UBE2V2, UBL5, UBOX5, UBP1, UBQLN1, UBQLN2, UBR2, UBR7, UBXN6, UCHL5, UFD1, UFL1, UFM1, UFSP2, UGCG, UHRF2, ULK1, UNC5B, UNKL, UPF1, UPP1, UQCR10, UQCR11, UQCRC1, UQCRFS1, UQCRH, URB1, URM1, UROS, USE1, USO1, USP12, USP13, USP14, USP16, USP25, USP3, USP31, USP35, USP36, USP47, UTP20, UTP25, VANGL1, VAPA, VAT1, VAV3, VCF2, VCP, VDAC1, VDAC3, VEGFA, VEGFB, VHL, VIM, VIRMA, VLDLR, VPS13C, VPS26C, VPS28, VPS29, VPS35, VRK2, WARS2, WASF2, WASHC4, WBP11, WDCP, WDR1, WDR13, WDR18, WDR25, WDR26, WDR3, WDR33, WDR36, WDR37, WDR43, WDR45, WDR46, WDR76, WDR77, WDR82, WDR91, WDR97, WDSUB1, WIPF1, WIPF2, WIPI1, WNT2B, WRN, WSB1, WTAP, WWTR1, XBP1, XIAP, XPA, XPO1, XRCC5, XRCC6, YAP1, YBX1, YIPF4, YJU2B, YPEL2, YPEL4, YPEL5, YWHAB, YWHAE, YWHAQ, ZBED1, ZBED5, ZBTB21, ZBTB41, ZBTB7B, ZBTB8A, ZC3H11A, ZC3H18, ZC3H4, ZC3H6, ZCCHC17, ZCCHC2, ZCCHC7, ZCCHC8, ZDHHC16, ZEB2, ZFAND2B, ZFAND5, ZFP62, ZFYVE1, ZFYVE27, ZHX3, ZMAT2, ZMPSTE24, ZMYM3, ZNF107, ZNF133, ZNF226, ZNF227, ZNF250, ZNF274, ZNF276, ZNF277, ZNF302, ZNF326, ZNF354A, ZNF419, ZNF462, ZNF473, ZNF48, ZNF524, ZNF551, ZNF552, ZNF555, ZNF575, ZNF576, ZNF580, ZNF581, ZNF587, ZNF598, ZNF607, ZNF618, ZNF681, ZNF697, ZNF710, ZNF713, ZNF775, ZNF780B, ZNF79, ZNF830, ZNF84, ZNF92, ZNG1A, ZNG1B, ZNRF3, ZWILCH

Column: cc-11-3472-s03.xls-CdCl2-specific_12h-Symbol
Genes (722): AAMP, ABRACL, ACO2, ACTC1, ACTL6A, ACTL8, ACTR10, ACTR6, ADAMTSL4, AFF4, AIMP1, AIMP2, ALDOA, ALG5, ALS2CL, AMDHD2, ANAPC5, ANKRD10, ANKRD12, ANKS3, AP5Z1, APEX1, ARFGEF3, ARFIP2, ARHGAP17, ARHGEF18, ARPC1B, ASH2L, ATAD1, ATF7IP2, ATG4A, ATIC, ATP6V0B, ATP6V0C, ATP6V0D1, ATP6V0E1, ATP6V1A, ATP6V1E1, ATRAID, AUTS2, AVPI1, AZIN1, B3GALNT2, B4GALT2, BAG3, BAIAP2, BAIAP2L2, BARD1, BAZ1A, BBS2, BBS5, BCKDK, BFSP1, BIRC2, BLMH, BLTP2, BLVRA, BMS1, BNIP3, BOLA1, BRIX1, BTN2A2, BUB1B, BUD31, BZW1, C11orf52, C2CD5, C5orf24, C6orf62, C8orf33, C8orf58, CACNA1G, CAD, CALCB, CAMK2G, CAMK2N2, CAMTA2, CAPRIN1, CASP9, CAV3, CBFB, CCDC107, CCDC167, CCDC59, CCDC88B, CCK, CCL26, CCNA2, CCNH, CCZ1B, CD109, CDC16, CDC25B, CDC26, CDC6, CDH15, CDKN2C, CDT1, CENATAC, CEP72, CERS2, CFAP36, CFAP97, CHCHD4, CHEK1, CHKA, CHMP1B, CHMP2B, CHMP4A, CHSY1, CHTOP, CIAO1, CLIC1, CLIC4, CLN3, CLNS1A, CLU, CNBP, COA6, COL7A1, COLEC11, COMMD9, COMTD1, COPE, COPS4, COPS5, COQ5, COQ7, COQ9, CORO1C, COX14, COX20, COX7A2L, COXFA4L3, CPSF4, CRELD2, CREM, CRIPT, CRLS1, CRYAB, CTBP1, CTDSP1, CTDSP2, CTSA, CTSZ, CWF19L2, CYB561, CYB5R3, CYB5R4, CYP1A2, CYP51A1, D2HGDH, DAD1, DBN1, DCTN2, DDRGK1, DDX1, DDX47, DDX5, DDX51, DDX54, DEDD2, DENND3, DHX30, DHX36, DIMT1, DKC1, DLST, DLX4, DNAJA3, DNAJB11, DNAJB4, DNAJB5, DNAJB6, DNAJC19, DNAJC8, DNAJC9, DNTTIP1, DPH7, DRAP1, DTWD1, DUSP12, DUSP3, DUSP8, DYNC1LI2, DYRK1B, E2F3, ECI1, EEF2KMT, EHD2, EIF2B4, EIF2S1, EIF2S2, EIF3F, EIF5, EIF5B, ELAC2, ELP5, EMP1, ENTREP3, ERP29, EXOSC6, EXOSC9, F11R, FAF2, FAHD2A, FAM117A, FAM13B, FAM20C, FAM32A, FAM86B1, FAM89A, FANCC, FASTK, FASTKD4, FBXL15, FBXL19, FBXO21, FBXO41, FBXO5, FBXW5, FEZ2, FKBP11, FKBP4, FOSL2, FOXA2, FOXF2, FUBP1, FUOM, FXR1, FZD2, FZD5, GADD45B, GALNT3, GCNA, GEMIN7, GET4, GGA1, GGNBP2, GGT6, GHITM, GJC2, GLIPR1, GLS, GNA11, GNL3, GNPDA1, GNPTG, GNRH2, GORASP2, GPBP1, GPC1, GPN1, GRSF1, GYG1, H2AC11, H2AC12, H2BC12, HARS2, HDAC7, HDDC3, HEATR1, HES1, HEXA, HEY1, HGH1, HIBADH, HIPK1, HKDC1, HLA-A, HLA-F, HMGCS1, HNRNPA1, HNRNPF, HNRNPH2, HP1BP3, HPS5, HSPB1, ID4, IER2, IER3IP1, IFT22, IFT57, IGF2R, IK, IL20RB, ILK, IMPA1, IMPDH1, IMPDH2, INAVA, INSIG1, IPO4, IQCN, ITGA7, ITGB1BP1, JAGN1, JPH3, KAT5, KBTBD4, KCNK5, KCTD3, KCTD9, KDM3B, KEAP1, KIAA2013, KIF15, KIFBP, KLF5, KLHDC2, KLHL12, KLHL18, KLHL25, KLHL9, KRT15, KRT86, KRTAP2-4, LAMB2, LAMC2, LAMTOR1, LAMTOR3, LAMTOR5, LARP4, LCE2C, LEO1, LIN7B, LINGO1, LMNA, LOC389831, LRFN3, LRIF1, LRRC14, LRRC47, LSM10, LSM6, LSM8, LTAP1, LUC7L, LY6K, LYPD1, M6PR, MAEA, MAFG, MALSU1, MAP3K6, MAP7D1, MAPK1IP1L, MAPT, MAVS, MBD1, MBTPS1, MCRIP2, MCTS1, MDP1, MED10, MED6, MEGF8, METAP2, METTL1, METTL9, MFSD1, MGRN1, MICB, MIMS1, MLC1, MMD, MMGT1, MOGS, MPG, MRGBP, MROH6, MRPL15, MRPL37, MRPL41, MRPL46, MRPL54, MRPL55, MRPL57, MRPL58, MRPL9, MRPS14, MRPS16, MRPS2, MRPS23, MRPS31, MRPS33, MRPS35, MRPS5, MRPS6, MRPS9, MT-CYB, MT1A, MTCP1, MTERF4, MTFP1, MTHFR, MUC5AC, MUS81, MYO19, MYOM2, MYRF, NAGPA, NAT9, NDC1, NDUFAF4, NDUFS1, NEMF, NGRN, NIP7, NIT2, NKAP, NOC3L, NOL3, NOL8, NOSIP, NSUN2, NUCKS1, NUDT22, NUP62, NXT1, NXT2, ODC1, ORC6, OS9, OSCAR, OXTR, P4HA2, P4HB, PA2G4, PAIP1, PAQR7, PARP2, PARP4, PCID2, PDCD7, PDE4C, PDPK1, PFKFB2, PGAP4, PHF13, PI4KB, PIGY, PITX1, PLAC1, PLAU, PLEKHB2, PLEKHJ1, PLPBP, PM20D2, PODXL, POGK, POLDIP2, POMGNT2, POP7, PPA1, PPIC, PPOX, PPP1CC, PPP1R10, PPP1R13L, PPP1R16A, PPP2CA, PPRC1, PRAC1, PRDX5, PREB, PRICKLE4, PRMT5, PROP1, PRPF38A, PRPF6, PRPSAP1, PSIP1, PSMB7, PSMC6, PSMD3, PSMG1, PSMG2, PTGES3, PTPMT1, PTRH2, PTS, PUF60, PUS1, PUSL1, PXN, QSOX1, RAB35, RAB3B, RAB3IP, RABEPK, RABL2B, RABL6, RAD21, RALBP1, RAMAC, RASIP1, RAX2, RBM10, RBM25, RBM26, RCHY1, RCN1, RDH11, RDH14, RECQL, REEP5, RFPL2, RHBDF2, RHEB, RHOF, RIOX1, RMND5A, RNF126, RNF135, RNF170, RNF187, RNF26, RNF7, RNH1, RPP25L, RPP40, RPS7, RPUSD1, RRAGA, RRM2, RRP1, RRS1, RSAD1, RSL24D1, RTCB, RYBP, S100PBP, SAAL1, SACM1L, SCPEP1, SEC23B, SEC61B, SEC61G, SELENOW, SERPINB1, SERPINB8, SERPINE1, SERTAD2, SF3A1, SF3B1, SFXN4, SGSH, SGTA, SH3KBP1, SH3PXD2A, SHISA4, SIRT3, SKA3, SKIL, SLAMF7, SLC16A5, SLC25A22, SLC25A28, SLC25A37, SLC29A3, SLC2A4RG, SLC35G2, SLC39A14, SLC3A1, SLC5A12, SLITRK2, SLX1B, SMARCAD1, SMARCC2, SMARCE1, SMIM12, SMPD4, SNAI1, SNAP47, SNRNP200, SNRPB2, SNX1, SNX17, SNX3, SNX8, SOX8, SP3, SPANXA1, SPANXB1, SPANXD, SPHK2, SQLE, SRI, SRRM1, SRSF11, SRXN1, SSNA1, SSUH2, ST13, STC2, STEAP3, STOML1, STPG1, STT3A, STUB1, STX4, STYX, SURF2, SYNE1, TAF6, TAGLN, TAMM41, TANK, TARS1, TBC1D7, TBC1D9B, TCEAL4, TCF3, TCTN3, TDG, TEDC1, TFPT, TGM2, THAP1, THAP12, THG1L, TIA1, TIGD6, TIMM10B, TIMP2, TM9SF1, TMEM101, TMEM121, TMEM126B, TMEM14C, TMEM165, TMEM167A, TMEM18, TMEM230, TMEM54, TMEM60, TMEM79, TMEM87A, TMUB1, TMX4, TNNI3, TOB2, TOE1, TOMM7, TPD52, TPM4, TPST2, TPT1, TRA2B, TRABD, TRAF7, TRIM28, TRIM7, TRMO, TRUB2, TSC1, TSEN34, TTC1, TTC32, TTLL12, TUBA4B, TUBB, TUBB3, TUBB6, TYW3, U2SURP, UAP1L1, UBE2D3, UBE2H, UBR4, UBXN8, UCHL1, UFC1, UNC50, UPF3A, UQCC1, USP1, USP11, USP12, USP22, USP42, USPL1, VASP, VKORC1L1, VMA12, VPS26A, VPS4A, VPS72, VTI1B, WDR12, WDR55, WDR75, WSB1, WSB2, XRCC1, YARS2, YIPF5, YLPM1, YTHDF1, YTHDF3, ZBTB45, ZBTB5, ZC3H11A, ZC3HAV1L, ZDHHC11, ZFP36L2, ZFTRAF1, ZFYVE19, ZKSCAN1, ZNF114, ZNF143, ZNF207, ZNF217, ZNF219, ZNF398, ZNF48, ZNF592, ZNF77, ZNHIT1, ZNRD2, ZRSR2

Column: cc-11-3472-s03.xls-CdCl2-specific_24h-Symbol
Genes (630): AAMDC, AAR2, ACAA2, ACO2, ACTR1A, ACTR1B, ACTR3, ADD3, ADNP2, AGAP3, AHCTF1, AIMP1, AKR1C1, ALG5, ALPK2, ALS2CL, ANAPC4, ANAPC5, ANP32B, AP5Z1, ARF1, ARF4, ARFIP2, ARHGAP17, ARHGEF18, ARL2, ARL4A, ARPC1B, ARPC3, ATF2, ATF7IP2, ATL2, ATP5ME, ATP6V0A1, ATP6V0B, ATP6V0C, ATP6V0D1, ATP6V0E1, ATP6V1A, ATP6V1C1, ATP6V1D, ATP6V1E1, ATP6V1E2, ATP6V1F, ATP6V1H, ATRAID, AVPI1, B3GALNT2, B4GALT1, B4GALT2, BAG5, BAIAP2, BAIAP2L2, BANP, BAZ1A, BAZ1B, BBX, BCAS2, BCKDK, BDKRB2, BHLHE40, BLMH, BNIP3, BOLA1, BPGM, BTN2A2, BUD31, C5orf24, C9orf85, CAD, CAMK2G, CAPRIN1, CAST, CCDC127, CCDC88B, CCDC9, CCN1, CDC26, CDC42, CDK11B, CDK9, CDKN1B, CDKN2D, CDT1, CEMIP, CEP15, CERS2, CFAP68, CFAP97, CFD, CHCHD4, CHD7, CHKA, CHMP2B, CHMP4C, CHURC1, CIAO1, CITED4, CLIC1, CLN3, CLNS1A, CNBP, CNOT10, COL7A1, COLEC11, COMMD9, COMTD1, COPB2, COPS4, COQ5, CORO1C, COX17, COX6B2, COX7A2L, COXFA4L3, CPSF4, CRIPT, CRYAB, CTDSP1, CTSA, CUL1, CWC15, CYB5R4, CYFIP1, CYP51A1, D2HGDH, DAD1, DARS1, DAW1, DBN1, DDRGK1, DDX3Y, DDX47, DDX54, DEGS1, DENND3, DESI2, DHRS7B, DHX16, DHX30, DIAPH1, DISP2, DLG5, DLST, DLX4, DMAP1, DNAJB4, DNAJB6, DNAJC2, DRAP1, DUSP12, DUSP16, DUSP3, EAF2, ECI1, EHD1, EHD2, EIF2S2, EIF3F, EIF3L, EIF3M, EIF4E2, EIF5, EIF6, EMC3, EOLA1, ERP29, EXOSC9, EXT2, FAF2, FAHD2A, FAM117A, FAM13B, FAM156A, FAM20C, FAM86B1, FAM89A, FASTK, FBLIM1, FBXL15, FBXO17, FBXO41, FIS1, FJX1, FKBP11, FKBP1A, FKBP2, FOSB, FOSL2, FOXA2, FOXF2, FOXQ1, FUBP1, FUOM, FXR1, FZD2, G3BP2, GCLC, GCNT3, GFM2, GGA1, GGNBP2, GHITM, GLB1, GLIPR1, GLRX3, GMPS, GNA11, GNA12, GNAS, GNL3, GNPDA1, GNPTG, GPATCH3, GPN1, GTPBP1, GUK1, GZF1, H1-4, HAUS6, HDAC7, HEATR1, HES1, HEXA, HIPK1, HKDC1, HLA-B, HLA-G, HM13, HMGCS1, HNF1A, HNRNPA0, HNRNPA1, HNRNPDL, HNRNPF, HNRNPH1, HNRNPLL, HNRNPUL1, HP1BP3, HPS5, HRH1, HS6ST1, HSPA2, HSPB1, HTRA1, HTRA2, HUWE1, IDS, IER2, IER3, IER5, IFI27L1, IFT20, IFT54, IK, IMMT, IMPA1, ING2, INSIG1, INTS15, IPO4, ISG20L2, ITGA7, ITGAV, ITGB1BP1, ITGB5, JADE1, JAGN1, JPH3, KAT5, KCNK6, KCTD11, KCTD3, KCTD5, KDM3B, KGD4, KIAA0232, KIAA0513, KIF2A, KIF3C, KLHL18, KPNB1, KRAS, KRT15, LAMTOR5, LAPTM4A, LASP1, LAT2, LIF, LIN7B, LITAF, LMO2, LOC389831, LONRF2, LPGAT1, LRFN3, LRRC14, LSM14A, LSM8, LUC7L2, LY6K, M6PR, MAEA, MALSU1, MAP2K1, MAP3K6, MAP4K4, MAPK1IP1L, MAPKAPK5, MAPT, MBD1, MBTPS1, MCFD2, MCRIP2, MCTS1, MED10, MED6, MEGF8, MEIOB, METTL1, METTL9, MICB, MMD, MMS19, MOB4, MROH6, MRPL48, MRPL57, MRPL58, MRPS2, MRPS23, MRPS33, MRPS5, MRTFB, MSX1, MTA3, MTERF4, MTF1, MTFP1, MTHFS, MTR, MUC5AC, MUS81, MUTYH, MVK, MYC, MYEOV, MYL6B, MYO19, NAGPA, NARF, NAT9, NBPF11, NBPF14, NBPF3, NCAPH2, NCOR2, NDUFAF4, NELFB, NEO1, NFKB1, NHSL3, NIBAN2, NIFK, NLRP1, NMT1, NOL8, NONO, NOP56, NOSIP, NR3C1, NSD2, NSFL1C, NSMAF, NUCKS1, NUDT14, OS9, OSBPL3, OXTR, P4HA2, PAIP1, PARD6B, PARP2, PARP4, PCBP1, PCGF5, PCID2, PDCD7, PDRG1, PDS5A, PHB2, PHF13, PHF8, PHIP, PIGH, PIGY, PILRB, PLA2G4A, PLXNA1, PM20D2, PMM2, PNPLA4, PODXL, POGZ, POLD4, POMGNT2, PPIG, PPOX, PPP1CC, PPP1R10, PPP1R16A, PPP1R8, PPP2CA, PPRC1, PREP, PRKDC, PRPF38A, PRPSAP1, PSIP1, PSMD3, PSMG2, PTPMT1, PTPN12, PTPRF, PTS, PTTG1IP, PUF60, PURB, PUS1, PUS7, PUSL1, PWP1, RAB11FIP1, RAB31, RAB34, RAD23B, RALBP1, RASIP1, RASSF1, RBM17, RBM18, RBM25, RBM26, RBM4, RBMX, RCHY1, RCN1, RCOR1, RDH14, REPIN1, RHOF, RIOX1, RMND5A, RND3, RNF7, RNH1, RPF2, RPL10, RPL26L1, RPL39, RPP25L, RPS7, RPUSD2, RRP8, RRS1, RSAD1, RUFY1, RYBP, S100PBP, SAAL1, SAP30, SCAF11, SCAF8, SCG3, SCHIP1, SCNM1, SCPEP1, SEC11A, SELENOW, SERPINE1, SERTAD2, SF3A1, SF3B1, SF3B3, SF3B6, SFI1, SFXN1, SH2D5, SH3BP5L, SIRT3, SLC25A28, SLC2A4RG, SLC30A1, SLC35A2, SLC35E2B, SLC5A12, SLC9A5, SLX1B, SMARCC2, SMARCE1, SMC3, SMCO4, SMPD4, SNRNP200, SNRNP48, SNRPB2, SNX17, SNX3, SNX8, SPPL2A, SRI, SRP19, SRSF11, ST13, STEAP3, STK24, STK39, STMN3, STRADB, STX4, SUN1, SURF4, SVBP, SYT13, TAF7, TAGLN, TAMM41, TATDN1, TBC1D14, TBC1D20, TBC1D9B, TBCA, TCEAL3, TCEAL4, TCF3, TDG, TEAD4, TENT4A, TFCP2, TFPT, THAP1, THG1L, TIA1, TIGD2, TIGD5, TIGD6, TIMM17A, TM2D2, TMED9, TMEM101, TMEM167A, TMEM208, TMEM230, TMEM41B, TMEM54, TMEM87A, TMX4, TNNI3, TOE1, TOM1L2, TPD52, TPM4, TPR, TRAF3, TRAF7, TRIM28, TRIR, TRMO, TSEN34, TTC1, TTC32, TTLL12, TUBA1A, TUBA1C, TUBB, TUBB3, TYW3, UBA2, UBB, UBC, UBE2K, UBQLN1, UBXN8, UCK2, UFC1, UNC50, UNK, UPF3A, UPF3B, USP11, USP22, USP7, USPL1, UTP11, VEZF1, VGLL4, VMA12, VPS4B, VPS72, VTI1B, WDR20, WDR55, WNK1, WWC3, XRCC1, YIPF3, YIPF5, YLPM1, YME1L1, YRDC, YTHDF1, YTHDF2, YTHDF3, ZBTB45, ZBTB5, ZCCHC14, ZFHX3, ZFTRAF1, ZKSCAN5, ZNF207, ZNF217, ZNF24, ZNF395, ZNF398, ZNF525, ZNF526, ZNF592, ZNF746, ZNHIT3, ZNRD2
